Paper: PMC11618521
Gene lists read by software from the paper's tables and supplementary files (Rummagene). Names were converted to human gene symbols, whatever the organism studied; row order is not kept.

Column: 41418_2024_1378_MOESM1_ESM.pdf-3-BiP
Genes (5): ATF3, ATF4, DDIT3, EIF2AK3, PPP1R15A

Column: 41418_2024_1378_MOESM2_ESM.pdf-1-Unnamed_1
Genes (5): ATF4, EIF2AK3, PPP1R15A, TNFRSF10B, TRIB3

Column: 41418_2024_1378_MOESM2_ESM.pdf-4-Unnamed_1
Genes (6): ATF3, ATF4, DDIT3, PPP1R15A, TFE3, TFEB

Column: 41418_2024_1378_MOESM2_ESM.pdf-4-Unnamed_16
Genes (5): ATF3, ATF4, DDIT3, PPP1R15A, TRIB3
